Paper: PMC8809252 (part 2 of 4)
Gene lists read by software from the paper's tables and supplementary files (Rummagene). Names were converted to human gene symbols, whatever the organism studied; row order is not kept.

Column: mmc9.xlsx-Macaque_Fibroblast_DEGs-Unnamed_0
Genes (159): PDE7B, PRKD1, SGCZ, MAP1B, CAMK1D, EDNRB, COL3A1, UST, RXFP1, IGFBP7, CACFD1, PLEKHH2, PRKG1, CADM2, ACTN1, PALLD, ANO3, ST6GAL2, VEGFC, COL6A2, DAAM2, FILIP1, MYOF, PCSK5, PKD2, ITGA9, COL4A1, HHIP, TMEM132D, RERG, FBN1, MAML2, DCC, MAP2, TMTC1, SHROOM4, NIBAN1, CDH19, CCDC102B, LIN7A, HIP1, CNTN4, SYT1, DACH1, RBPMS, FIGN, PDLIM3, GRK5, GTF2A1L, C7, CTSD, NEXN, SH3RF3, LTBP4, CSMD1, HGF, ADCY5, SYDE2, GUCY1A1, TSHZ2, SEMA6D, BMPR1B, GUCY1A2, SYNPO2, RBMS3, MAGI2, RELN, PDGFRA, BMP5, LHFPL6, PHLDB1, SFMBT2, LRP1B, CCBE1, MDGA2, CCDC3, ARHGAP6, DENND2A, PDE3A, CACNA2D1, TNS1, IGFBP3, SAMD4A, TANC1, CHSY3, P3H2, STK39, ADGRB3, PCDH7, ITGA1, ADAMTS12, MYO1D, AKT3, SMAD6, FRMD4A, PCDH9, IL1RAPL1, NPR3, LMOD1, ANTXR1, EPS8, COL4A2, FILIP1L, ADAMTSL3, DCN, CRIM1, SRPX, CXCL12, FLNA, ZNF462, SLC8A1, VIPR1, MERTK, PTPN14, LTBP1, LSAMP, GNA14, ZNF804A, CDK14, ACTN4, ADAMTSL1, COL5A2, RHOBTB1, LAMA2, PAG1, RASAL2, RAMP1, RUNX1T1, C1QTNF1, KCND2, SGCD, TCF4, C1orf21, SEMA5A, CACNB2, PLXDC2, ZEB2, PDE1A, RNF150, RIPOR3, DCLK2, ADAMTS13, SVEP1, SLCO3A1, ADAMTSL2, COLEC11, FGFR1, PTH1R, PDE10A, MSRB3, LAMB1, EPHA3, ANK3, ARHGAP15, COLEC10, CFAP251, PLCL1, FHL2, ZFPM2

Column: mmc9.xlsx-Macaque_Hepatocyte_DEGs-Unnamed_0
Genes (57): CPS1, SDS, SETBP1, GRAMD2B, DPYD, APOB, NFIA, FGA, ALDH1L1, SAA2, ITIH4, C5, MAT1A, FNDC3B, SULT2A1, CYP3A4, TOX, ARG2, NRG1, EGFR, ESR1, SIK3, DKK2, FGD4, ZNF804B, NR1H4, ADAMTSL3, CYP2B6, SLC4A4, A2M, THSD4, SOX5, DPP6, SLCO1B3, PROX1, KYNU, ZC3H13, IDO2, RCAN2, FAM20A, TPST1, AASS, SERPINA3, CFH, CYP2E1, DOK6, XYLT1, GPC6, ELL2, RBM47, CP, STS, KLHL29, UGT1A3, GPC5, C9, PAH

Column: mmc9.xlsx-Chicken_Hepatocyte_DEGs-Unnamed_0
Genes (149): UGT1A1, SPP2, RAMP2, TMT1A, SERPIND1, CHIA, DPYS, FGA, SCD, SERPINA10, TPPP, FMO3, HMGCS1, PALMD, AMBP, EGFR, RGN, PAICS, AWAT1, PSPH, SORD, PSAT1, MT-ATP6, GLUL, MCOLN2, PIGR, LEAP2, SERPINF2, APOA1, MT-CO3, MAT1A, MGST1, HPGDS, INHBC, TF, HABP2, NME4, SLCO1A2, PANK1, MTHFD1, GART, GC, GRHPR, MBL2, ELOVL5, HMGCS2, PAQR7, ADK, CP, IFI27L1, MFGE8, PPIF, APOC3, FAM20A, UROC1, ALB, FAAH, ANO1, F5, CLDN1, CFI, HPD, GCAT, UPB1, ATIC, SERPINC1, HNMT, GGACT, TDO2, GJB1, KNG1, FGG, LMAN1, SELENOI, SLC25A1, C8B, TTC36, KRT18, AK4, TCN2, FABP3, CHCHD10, APOB, TNFSF10, MT-ND6, MT-CO2, MT-CYB, FKBP11, FGB, AHSG, HGFAC, VTN, TM4SF4, PROC, KHK, F2, CTH, CYP2W1, SPR, C3, MT3, PAH, EHHADH, CYP2D6, NQO1, PPAT, RIDA, PTGDS, RARRES2, PGRMC1, ALDH1A1, ORM1, AGT, THRSP, APOH, PRPS2, GPC4, GLDC, ADH1C, ALDOB, FETUB, PLS3, AQP9, PCBD1, STBD1, AHCY, MT-ND4, FOXA1, ANPEP, SULT1C3, SDC2, TTR, GHR, FABP1, IGFBP4, GCHFR, AGMO, APOA4, GCSH, TAT, SPINK4, GSTT1, RASD1, MT-ND2, ANK3, AK3, C1S, SLC38A4, ADH6

Column: mmc9.xlsx-Macaque_T_cell_DEGs-Unnamed_0
Genes (67): PTPN22, PREX1, PRKCQ, PTPRC, ITK, SKAP1, ITGA4, TRPS1, CD44, GNG2, ARHGAP15, STK10, STAT4, NCOR2, FNBP1, DOCK8, ABTB3, ANKRD44, MAML2, VAV3, FLI1, TNFSF4, STK39, SFMBT2, SLC9A9, THEMIS, ITPKB, FYB1, ATP10A, SEPTIN6, PDE7A, ETS1, TBC1D10C, AFF3, SCML4, NFATC2, SH3KBP1, IKZF3, CAMK1D, ZC3HAV1, CARD11, CD247, STK17A, CAMK4, RUNX1, INPP4B, AKT3, KCNQ5, ANK3, ZAP70, BCL11B, UBASH3B, LCP2, DOCK2, IPCEF1, CHST11, CELF2, SYTL3, IKZF2, PRKCB, MLLT3, TNFAIP8, RIPOR2, IKZF1, PITPNC1, ZEB2, FYN

Column: mmc9.xlsx-Pig_T_cell_DEGs-Unnamed_0
Genes (76): MT-ND2, PRKCQ, PIK3R1, GPX1, STK38, BTG2, CD52, GNG2, SKAP1, ZAP70, LAPTM5, BATF, MT-ND6, KLF2, RAP2B, CD3G, LTB, GATA3, RASAL3, TSPO, HMGB2, VIM, UBXN11, ARL4C, CXCR4, SAMHD1, ITGB7, CD8A, IL7R, ABLIM1, LGALS1, CAMK4, S100A11, SCML4, CLDND1, TCF7, S100A4, RASA3, EML4, PDE3B, GLIPR2, IRF1, S100A13, EMP3, GPR171, GZMB, RUNX3, SIT1, ADD3, CD247, RAB27A, CD2, S1PR1, FLNA, IKZF2, PRF1, CD3E, GNLY, TUBA4A, CHD3, RCAN3, ITK, CAPG, S100A6, MAP3K1, TBC1D10C, MYO1G, XCL1, PARP8, S100A10, TSC22D3, GZMM, PTPN1, CBX4, RGCC, SRGN

Column: mmc9.xlsx-Chicken_T_cell_DEGs-Unnamed_0
Genes (133): RHOF, RPL23A, ETS1, VAV3, KLHL6, PACSIN2, SEPTIN9, SH3BGRL, FAU, NIBAN1, RPL27A, ARHGEF12, RPS19, NAP1L1, NHERF1, ELK3, CYTIP, NBEAL2, RPS16, JAK3, RPS3A, MYH9, STMN1, LBH, TNFRSF9, PIK3R6, RPL8, RPL12, TARP, TPT1, ARHGAP45, BTG1, BCL11B, GCC2, MTMR10, CD3E, ACAP1, RPL19, SIK1, SCIN, CA2, PTPN7, TRAF5, RPS27, PLK3, ADD3, RUNX3, SEMA4D, RPL15, SYTL1, RPL11, RPS11, DEF6, UTRN, CD44, RPS8, IL7R, GNLY, RACK1, ACTN1, RPL21, CRIP1, RPLP2, ARID3A, GPR18, HPCAL1, MAPRE2, SLK, NOTCH1, GRAP, SMARCA2, RPL34, HDGFL3, IL16, CD8A, RPS27A, RPL35A, CD247, ARHGEF3, GLCCI1, RSRP1, RPL31, TCF7, RPL23, RPS28, CARHSP1, CST7, TENT5A, RPS15A, RPS15, RPS17, IL2RB, FYN, AHR, HNRNPLL, RPLP1, TLN1, KIAA1671, RPS14, MMD, ACTG1, RPL26L1, CHCHD10, ZBTB1, SAMSN1, PSIP1, ZBTB38, CD7, KLF13, MARK3, SMCHD1, RPL13, ERRFI1, CCL1, ZAP70, RPS20, RPS2, DUSP10, XCL1, PELI1, RPL37A, RPL32, MYC, RPS24, CD3D, RPL29, RPL39, RPL24, PTGER4, GZMA, TIPARP, PBXIP1, TAGAP

Column: mmc9.xlsx-Pig_cDC1_DEGs-Unnamed_0
Genes (177): SLC8A1, VCAM1, S100A10, TCF4, ICAM1, CTTNBP2NL, DUT, TIMP2, ZNRF1, PTPRJ, SMC6, SLAMF7, PRCP, CNFN, FADS3, MT-CYB, IL6R, MAN1A1, TIMP1, MAP4K2, ARL4C, STOM, FCRLA, MARCKS, PHTF1, MBNL3, EPB41L2, CD5, PLEKHO1, MEF2C, SGPP1, CTSB, APLF, CORO1B, TM4SF5, CTSZ, JAML, SLC2A13, NIBAN1, TST, RGCC, PTPRE, P2RY14, ENG, CFD, CRIM1, FTL, HAVCR2, SQLE, BCL11A, ARRDC4, TEK, CTSH, TENT5A, GPR31, PECAM1, LYZ, GPX1, DNASE1L3, TXNIP, CADM1, RAB7B, IL6ST, ALOX5AP, ADGRG5, TRAF1, IFI30, MILR1, PLBD1, AHNAK, MYOF, PRDX2, IL13RA1, CD83, PLEKHF2, GM2A, SH3BP5, TMSB10, ITGB7, SUSD3, RAMP2, TCP11L1, CDK19, PSAP, LGALS1, AIF1, C18orf54, OGFRL1, GNG11, BAZ2B, ZFP36, ADORA3, MT2A, RGS2, ABCC5, IFNGR2, ANPEP, TSC22D1, SEMA4D, HMOX1, IRF8, GADD45A, EGFL7, PYCARD, PLPP1, PLD4, CREG1, CD226, CD52, FGL2, CIART, SERPINB1, PIEZO1, MBP, CSF2RB, CFP, AK1, SAV1, MDK, ATF3, SGK1, SELL, KLF3, TYROBP, FCGRT, LGMN, JAZF1, XCR1, BTG2, HS3ST1, CTSS, HLA-DRA, TSPAN13, CST3, ARHGAP18, SERPING1, PLVAP, ITPRIPL1, DERL3, SCIN, STX2, CD74, FNBP1L, DPP4, CCND1, MS4A2, NRIP1, GCSAM, FOS, IFITM3, RAMP1, SCIMP, BCL2A1, CD9, S100A6, KIT, VIM, CCR2, EMP3, BATF3, UBASH3B, HLA-DOB, LY86, SNX22, MT1A, S100A11, MCM6, ITGAM, DENND1B, ECM1, SPI1, SLC46A3, GRN, YBX3, GATM, FOLR1, COXFA4L3

Column: mmc9.xlsx-Chicken_cDC1_DEGs-Unnamed_0
Genes (87): SNX22, NFKBIA, CD83, SCIN, NR4A3, DUSP5, P2RY6, XCR1, CSRNP1, PLPP1, BCL11A, SLA, H3-3B, GPR183, SDC2, TIPARP, MSMO1, ACTN1, TMSB15B, IL18, PLD4, S100A10, CDKN1A, ICOSLG, ITSN2, DNASE1L1, LGALS2, CNRIP1, PMAIP1, RPL34, HMGCS1, BLOC1S6, JUN, CST7, CCL1, CSRP2, IRF8, TNIP2, NFKB1, ADGRG5, CADM1, MYH9, FGL2, ADA, VIM, EVI2A, BFSP1, CARHSP1, TAGAP, RGS10, EPM2A, RGS3, FGFR3, RASGRP3, RUNX3, EGR1, SLC44A1, RPS14, RASGEF1A, NR4A2, SDC4, MTMR10, WASL, BOK, BTG2, RNASE6, ARHGAP45, SMPD3, LCP1, AHR, CTTNBP2NL, TLR7, PLAU, LIMD2, RFTN1, CKB, PNRC1, BANK1, TRIB2, TM4SF18, CYP51A1, ELOVL5, NBEAL2, CPM, GSN, IFRD1, CXCL8

Column: mmc9.xlsx-Pig_cDC2_DEGs-Unnamed_0
Genes (168): NFKBIA, IL13RA1, LY86, DNASE2, ADORA3, MAN1A1, GNG11, SLAMF9, PLXND1, VIM, PRCP, S100A6, GPR183, FZD4, PLPP1, CD200R1, CCND1, FCGRT, NIBAN1, GLIPR2, ECM1, MYOF, PTPRJ, TENT5A, COXFA4L3, ICAM1, TIMP1, S100A10, PSAP, TCP11L1, VCL, BCL11A, CTSZ, ALCAM, APLF, AQP3, LIPA, OGFRL1, CRYBG1, TCF4, BAZ2B, SPI1, TNFRSF1B, IFI30, CTSB, RAP2B, MYO1G, MILR1, CD300C, KIT, NR4A1, CFD, TMSB10, ATF3, EML4, ALOX5AP, ATP6V0C, KLF3, DUSP1, RPS23, RPS2, ITGAM, RBPJ, CXCR4, IFNGR2, TYROBP, PLBD1, SERPINB1, CST3, CD83, IL6R, ANXA4, MDK, MNDA, MS4A2, CAPG, TSPAN13, TST, SLC39A8, AIF1, ETV3, LYZ, EMP3, NFKBIZ, CALCRL, MARCKS, ITGB7, CADM1, ZFP36, MT-CYB, CD52, PECAM1, SGK1, CD9, TEK, STOM, SDC4, BCL2A1, PLXNC1, HLA-DRA, SH3BP5, GRN, ADD3, PRDX2, SELL, PDCD1LG2, BATF3, FCRLA, SCN2B, ZEB2, LGALS1, CD207, BHLHE40, CTSH, CD74, CFP, ANXA1, CORO1B, ATP2B1, FLNA, MT2A, MEF2C, IL18, CSF1R, TXNIP, CTTNBP2NL, SLC46A3, BCL3, SQLE, TP53I11, GPX1, AHNAK, CHPT1, TIMP2, PLD4, CCR2, RASA3, YBX3, CEBPB, FOLR1, CTSS, PLEKHO1, JAML, ADGRG3, RELB, PDE4B, RGS2, GSN, S100A11, BTG2, S100A4, HLA-DOB, RGCC, RAMP1, IFITM3, SMC6, EPB41L2, CYBB, FOS, RAMP2, FADS3, CSF2RB, DUT, GM2A, PHACTR1, SGPP1, TSPO, PYCARD

Column: mmc9.xlsx-Pig_Monocyte_DEGs-Unnamed_0
Genes (218): TENT5A, SH3BP5, TCF4, TIAM1, AIF1, TPPP3, PLEKHO1, HMOX1, LAPTM4A, YBX3, COXFA4L3, MEF2C, MYO1G, LAPTM5, DUSP1, NFKBIA, CD200R1, MAN1A1, PRDX2, SGK1, TYROBP, LY6D, DDIT4, S100A11, QPCT, LIPA, NPL, TXNIP, GPCPD1, RIGI, MS4A2, BAZ2B, IFNGR2, RBPJ, FOLR1, PHLDA2, ANXA1, MNDA, RASGRP3, CFP, ATF3, ZFP36, CD83, CFD, ANXA4, SGPP1, LGALS1, S100A4, PMAIP1, OGFRL1, CSF1R, TNFAIP2, TAGAP, FCN1, RASA3, CEBPB, PDE4B, ZEB2, S100A12, NFKBIZ, TIMP1, GPX1, SLC11A1, AHNAK, MX1, SLC39A8, NFIL3, ARRDC4, SPI1, RGCC, MARCKS, MT-CYB, F13A1, LGALS3, MT-ND2, CORO1B, TNFRSF1B, TSPO, MYOF, PSAP, HNMT, LXN, VIM, SELL, EPSTI1, TSPAN13, FCGRT, ATP1B1, HLA-DRA, SERPINB1, LY86, GM2A, EMP3, IFIT5, S100A6, S100A10, MBP, LYZ, FAM111A, EMP1, BLNK, IFIT2, CD52, CTSH, BTG2, NIBAN1, TLR4, MAP3K1, IFI6, NR4A1, SCARB2, PLBD1, CD74, TIMP2, STOM, IL13RA1, TCP11L2, KLF3, ASAH1, CD300C, IFITM3, CD163, CAPG, HMGB2, HBEGF, GNS, ATP2B1, CCL14, LGMN, DNASE2, MBNL3, AHCY, EPB41L2, CALCRL, GSN, FADS3, PRCP, GMPR, PHACTR1, RAMP2, FLNA, CD68, VMP1, IFIT1, BCL2A1, TSC22D3, BST2, LACTB, CXCR4, KLF2, MILR1, MX2, GLIPR2, CSF2RB, SERPING1, SNAI1, SRGN, ALOX5AP, OLFM1, VCAN, LAMP2, CHPT1, TMSB10, CTSS, CTSB, OAS2, GPR183, WSB1, PECAM1, ATP6V0C, IFI30, CST3, SLC46A3, SLC6A6, MT2A, SLPI, ITGAM, HERC5, OSM, APP, PYCARD, PTPRJ, SCPEP1, MAP4K4, ISG15, RGS2, CRYBG3, NAGK, PLD4, PLXNC1, ALCAM, GRN, KIT, ECM1, CTSZ, CYBB, IL6R, C5AR1, EGFL7, ICAM1, CD9, GNG11, CD302, CD14, SERPINB6, ANKRD28, ITM2B, RPLP0, TST, TM6SF1, OTULINL, ITGB7, ARID5B, NACC2, S100A9, FOS, SLC8A1, CCR2

Column: mmc9.xlsx-Chicken_Monocyte_DEGs-Unnamed_0
Genes (87): SLC35B2, NR4A3, TM4SF19, STAB1, GPR183, EGR1, ARL4A, DUSP1, TNIP2, ALCAM, S100A11, RGS18, FGL2, RPS11, ANXA1, BHLHE40, H3-3B, TAGAP, BTG1, C3, MAFF, PNRC1, VIM, RPS27, CXCR4, HES4, RPL15, RPS15A, RPL35A, S100A10, NFKBIZ, RPL34, MGST1, MXD1, SGK1, LTA4H, IL10RA, HSPA8, ARL4C, IL18, BIRC2, CH25H, HMGCS1, RGS10, HOPX, HHEX, CXCL8, PLK3, ICOSLG, TPT1, S100A4, JUN, S100A6, NFKBIA, PIM3, TLN1, NRP1, HSPA5, PTBP2, ANXA2, FN1, IL1R2, RNASE6, KLF2, GSN, RPS24, CD83, BCL2A1, ATF3, CKB, NR4A2, BTG2, CSF3R, PID1, CCL4, CADM1, LPAR6, VCAN, P2RY6, IL1B, AHR, SIK1, GPX1, SLC38A2, SLA, PLSCR1, TLR7

Column: mmc9.xlsx-Pig_NK_cell_DEGs-Unnamed_0
Genes (119): IL18R1, CD96, TTF2, XCL1, GPR171, KLRK1, KLRF1, CPD, TYROBP, NABP1, IL2RB, SP4, UBASH3A, NR4A2, IFIT1, KLRB1, F2R, PIK3R1, CAMK4, RAB19, CD3D, RGS1, TNFSF10, SH2D1A, CTSW, FSCN1, SEPTIN11, SLAMF7, SLA2, CST7, MATK, KAT6B, FGL2, CAB39, SKAP1, GNLY, RORA, GPR37, PRDM1, LMBR1, COXFA4L3, RUNX3, PLXNC1, PTPN22, LCP2, LYST, IFIH1, BATF, CHST7, ADGRG1, CISD3, PTPRE, MCOLN2, SAMD3, ERMP1, GZMK, TES, CCL3L1, PMAIP1, JAK1, TXK, CD2, ISG20, RASA1, CCDC50, ST3GAL5, CCL5, TRAT1, SLC37A3, GBP2, PLEKHF1, ARHGEF3, GPR174, EPSTI1, ACTB, AKAP5, PTPRC, SCML4, IKZF3, CD244, LPAR6, CD247, PPP1R12C, ISG15, AGO2, STAT4, AOAH, AMPH, UBASH3B, CXCR6, RPLP0, ITGAM, STX11, DUSP2, PIM1, NEDD9, SCG5, NKG7, NCR1, PDGFD, SYK, CBLB, EOMES, CCNG2, CYFIP2, RBPJ, NIPAL1, STK39, SLK, IKZF2, RAB4A, SEMA6D, IRF1, UBXN2A, IRF8, PRF1, SERPINF1, PDE3B, IFI6

Column: mmc9.xlsx-Pig_pDC_DEGs-Unnamed_0
Genes (195): SPTBN1, ZEB1, PRDX2, GLCE, GRN, PLAC8, CD93, MBNL3, CAPG, MEF2C, ARNT, SH3BP5, FRYL, CSF2RB, ANXA1, DST, MFAP2, PRCP, PTPRJ, SERHL2, BTG2, TNF, TRAF4, H2AC6, COBLL1, SLC4A4, IRF4, NRP2, MCOLN2, SLC46A3, CCR2, PLD4, WASF3, STAP1, ATP6V0A1, APLF, FABP5, SAMSN1, GNG11, KLHL8, ARL4C, ZEB2, SERPINB1, DUT, PRXL2A, MGP, SPI1, RALGPS2, ENTREP1, TAF5L, ANKRD28, POLR3B, CYBB, FAM43A, AMMECR1, TESPA1, SLC1A4, TAGAP, TCF3, TEK, ZDHHC14, HSPH1, GUCY1A1, HELLS, PDE4B, VPREB1, MT-CYB, LTB, QSOX1, ATP13A2, CALCRL, TP53I11, IL6R, ADD3, DERL3, PTPRE, SDF2L1, IFI30, CAPN10, DNAJB1, INPP5F, NCR1, CTSS, STRBP, LMTK2, CCDC50, CST3, TSPO, DNASE2, ATP1B1, TXNDC5, SCARB2, LAMP2, UPF3B, CTSZ, CD74, MTERF2, CPPED1, LRRC42, VIM, TCF4, DOCK1, SMIM5, PYCARD, MX2, STOM, UGCG, ZFP36, BAZ2B, IFNGR2, ST3GAL1, C3, PDIA4, TGFBR2, SQLE, DUSP5, CD8B, TNFRSF21, LGALS1, S100Z, TIMP2, SELL, BLNK, AIF1, SYK, CDCA7L, TFRC, IRF8, RGS2, PSAP, IL18, GADD45A, JAML, PDIA6, MX1, TST, GAS7, FADS3, EPSTI1, CTSH, ASB1, CCR5, CLIC4, P2RY14, CTSB, ZNRF1, MAP4K4, IQGAP2, PLA2G7, SNX29, MAN1A1, BCL11A, DUSP1, F2R, RGS1, PIK3C2B, LAMP3, ARL4A, SOD1, TGFBR3, GAPT, MNDA, HLA-DRA, ADGRG5, CD4, LTBP1, CHD3, EMP3, CIART, SDC1, JCHAIN, MZB1, VCL, RRBP1, CAT, GNG2, MDFIC, SERINC5, SULF1, SDC2, GPR183, PLIN2, STAMBPL1, CFD, H1-4, RASA3, CEP164, OGFRL1, LMNB1, FER, FCRLA, PPP2R3A, PGM2, APP, NFKBIZ

Column: mmc9.xlsx-Chicken_pDC_DEGs-Unnamed_0
Genes (141): SMIM5, BLOC1S6, EGR1, RPS17, RPL21, RPL19, TRIB2, CD79B, B3GNT2, BCL2A1, MACF1, NOTCH1, BHLHE40, RPL37A, PMAIP1, TPT1, RPLP2, RFTN1, DUSP1, TLR7, C1QL2, AP3S2, HMGCS1, TARP, RPS27, RPL39, JCHAIN, KLHL6, LIMD1, FAU, RPL26L1, IL18, MRAS, RPS28, RPL34, RPS14, CSRNP1, ACTN1, CPNE8, RGS18, NINJ1, MSMO1, JAM2, PBXIP1, PACSIN3, CYTIP, GRAP, VIM, CXCR4, VAV3, RASGEF1B, NR4A2, CRIP1, GPR183, MT-ND6, TWSG1, TASL, NIBAN1, RPL35A, PCBD1, ELOVL5, RNASE4, DUSP5, PLD4, RPL32, ARHGEF9, STK17A, RPS2, RPL31, LBH, PLAC8, LPAR5, IL10RA, ERN1, IRF8, TENT5A, RPS19, RACK1, RPLP1, RBP5, HVCN1, BCL11A, SOCS3, HOXA7, BTG1, RPL23A, HHEX, PHF2, RPL27A, PLEK, RPS8, EMB, RPL29, RPS3A, ARHGAP24, UBE2E2, RPS27A, BTG2, RPL11, BLNK, RPL8, TM6SF1, FYN, PPM1K, P2RY6, DNASE1L1, SCIN, RXFP1, RPS16, RPS15, RPS24, PID1, PALD1, RPS11, NCOA7, KLF13, RPL23, CD44, RPL12, SLAMF8, CARHSP1, LAMP3, SAMSN1, HMGN1, BLVRA, EVI2A, RPS20, FKBP11, ARID3A, RPL24, RPL13, S100A10, GSN, RPL15, FDFT1, RPS15A, GPR18, LIMD2, RNASE6, ARHGAP45, ARHGEF3

Column: mmc9.xlsx-Chicken_Platelet_DEGs-Unnamed_0
Genes (102): SVIL, ITPRID2, RAB11B, BLTP1, MID1IP1, ITGA2B, CNST, PRPS2, ARHGAP45, ANO5, REEP1, CCN1, PSPH, TESC, ALB, RGN, GP9, PPP1R3C, MYH9, ADH1C, RAPGEF2, ZFPM1, MACF1, CSRP1, CTTN, FABP1, RIDA, APOH, CDC42BPB, VAV3, MPL, IFI6, TAL1, SH3BGRL, DPYS, HMGCS2, ATIC, MTCL2, TUBB1, LIMS1, PSAT1, FOXG1, HPD, ITGAV, SMAD6, KLF6, ITGB3, PODXL, PPM1E, BSG, SYNM, RGS18, GSN, BATF3, TFPI, ADK, MYLK, NME4, SERPINB10, CSTA, HPSE, RBPMS2, NRP1, KLHL6, PMP22, APOC3, NHERF1, PDLIM1, R3HDM4, HTR1B, SARNP, IBTK, PDGFB, S100A10, LDHA, FXYD6, MAFK, HERC1, KIAA1671, IFRD1, NCOA7, BCL2L1, TLN1, TFB2M, MORC3, EHD3, PLEK, INF2, RAP1B, RASA3, RSRP1, SUSD1, HPCAL1, TIMP3, ILK, KLF10, DNASE1L1, NR4A1, ACTN1, ARHGEF12, BIN2, LIMD2

Column: mmc1.xlsx-Human_Endothelial_DEGs-Unnamed_0
Caption: 1B. Analysis of the differentially expressed genes and proteins (DEGs/DEPs; Figures S2A and S2B; **Table S1**)  Table S1. Differentially expressed genes (DEGs) and proteins (DEPs) per cell type in total mouse and human liver cell atlases, related to Figures 1, 4, S2, and S6
Genes (527): GPX1, CDH5, EHD3, KCNMB4, NPL, UACA, TACC1, EFNA1, PIK3R3, PDE2A, APBB2, FRMD4A, UPP1, PPP1R9A, TRIB2, OSMR, PRKD1, CCL23, HSPB1, TIMP2, CCL14, IFI44, SH3BGRL2, COL18A1, OIT3, TNS2, PREX2, DAAM1, PXN, FCGR2B, SHROOM4, PLXND1, LHFPL6, HOXB3, ARAP3, NPC2, RBM47, RAMP2, MRO, ITSN1, RBPMS, CTDSPL, KIAA1671, TNS1, TLR4, CYYR1, DNASE1L3, PKP4, EPB41L2, ZBTB46, RNF144A, PLPP3, BMP6, CABLES1, ST3GAL4, USP13, TM4SF18, FBXL7, ATRNL1, F2R, SLCO3A1, FAT4, HIPK2, ZNF462, PLPP1, CAVIN2, MID1, EEIG1, SMAD9, ADGRL2, KALRN, MARCHF3, CHSY3, MEIS1, FAM171A1, STAB1, ST6GALNAC3, LHFPL2, ZNF117, LY96, NEDD9, AASS, EPAS1, IL13RA1, ICA1, FAM167B, FSTL1, PHACTR2, TM4SF1, SPARC, TIMP1, PKIG, PELI1, ZCCHC24, NOVA1, TMEM204, TGM2, RASAL2, RBMS2, BNIP3L, CLIC4, TANC1, ARHGEF12, BTNL9, BMPR2, CD36, CFP, ARHGEF28, NRP1, KIFC3, FERMT2, JUN, FLT4, ITPRIP, SLC8A1, C11orf96, ROBO1, PEAK1, ROBO4, GATA4, MYCT1, GRAPL, ACSM3, DLG2, RIN2, WWTR1, TEK, SH3TC1, SRGAP2, PPFIBP1, ASAP1, BMPER, UGCG, COL4A2, IGFBP4, LRRK1, GALNT14, IGF2BP2, IL4R, COL4A1, NXN, ABCG1, PLCB1, NRG3, SERPING1, ATP8B1, PLK2, NRP2, SEMA6A, GRK5, BMP2K, CCSER1, CRHBP, MERTK, C1orf21, CPLANE1, PDGFC, ARHGAP29, SRPX, ATP6V0A1, RUNX1T1, EFNB2, MRC1, ARL15, ADGRL4, YBX3, OSBPL10, CMTM8, SELENOP, PPARG, MS4A6A, MYO10, CFAP251, MCF2L, CD59, FGA, TSC22D1, PCSK5, ARL4A, NOSTRIN, ZFYVE16, SMTN, A2M, ADD3, IFI44L, FCN2, HSPA1A, CRIM1, NPR1, PRCP, NUAK1, RASIP1, TSPAN4, AGPAT4, FHL1, PDK1, TAMALIN, SEC14L1, CPM, IFITM10, RIPOR3, PPP1R16B, LIMK2, RAB20, NID1, SH2D3C, PPM1F, KCNC4, CETP, HES1, RGL1, DHCR24, DNM3, KLF7, YES1, GRAP, SPRY4, RAMP3, NCOA7, TULP3, SPATS2L, ETS2, ELK3, CPNE2, CALCRL, TCIM, PLEKHG1, CTTNBP2, TMEM44, IFITM3, SOCS2, HDAC7, ID1, APP, PIK3C2B, DOCK6, AKR1C1, GIMAP5, GNG7, TMEM140, CXCL16, KLHL3, CNN3, ANKS1A, NFIB, CTSD, FXYD6, KCNK6, EMCN, MASP1, CALD1, ECE1, MYH10, KAZN, AFAP1L1, RPGR, NOTCH1, NFIA, BAALC, RBMS3, ZSWIM6, TCF7L2, CLASP1, EXOC6, EPN2, NR2F1, MECOM, CNKSR3, CD14, SBF2, SLC26A5, MS4A4A, TSPAN18, IL6ST, ARHGAP31, IFT88, CDKL1, FEZ1, ZFPM2, AGAP1, DYNC2H1, TINAGL1, INSR, DST, EDA, PITPNM3, IRAK3, ABCA1, CLDN5, CD93, PHC2, DACH1, ESAM, FCGRT, PLS3, ZYG11B, DUSP6, APOLD1, ZNF438, KDR, SH3RF3, EMID1, ERG, AP2A2, RASGRP3, FRMD4B, DGKG, ALDOB, PRICKLE2, CUL4B, MAP7D3, FAM110B, ASPH, ITGA9, PLXDC2, FLT1, SHANK3, LDB2, FMNL2, MACROD2, TMEM37, PDK4, RIMKLB, RAPGEF5, GNG11, RALB, NPAS3, HIF1A, LIMA1, PTPN14, RILPL1, IGFBP7, HEG1, FGB, FAM222B, GNB4, TGFBR3, FAM241A, S100A16, MARCKSL1, EPB41L4A, PDE7B, ST6GAL1, HSP90B1, DAB2, WARS1, ADM, PRSS23, PPP1R13B, MCC, PTPRB, NUPR1, IL33, SH3BP5, STX3, CLEC4M, CTNNAL1, TBC1D4, MMRN2, TAL1, SLC25A37, WDFY3, DGKE, CLEC1A, GPM6A, AKT3, CLEC1B, NR5A2, STAB2, ANKRD55, IGF1R, CTBP2, C1QTNF1, MYO6, EGFL7, PIEZO2, FCHO2, MEIS2, NR2F2, BRI3, CTTNBP2NL, TCF4, SGK1, CNTNAP3B, SC5D, AKAP12, RNASE1, VCL, DGKH, SRGAP1, F8, RBP1, TP53I11, LIMCH1, LIFR, PTPRG, DYSF, HS3ST3A1, PHLDB2, NPDC1, TSPAN7, ACP5, TCF7L1, FGD5, CCDC68, SPTBN1, ECM1, MARCKS, MAF, CAV1, EVA1C, ADGRF5, FLRT2, RFTN2, EML1, PGM5, PBX1, SHE, WWP1, LIMS2, SASH1, MAN1C1, LYVE1, IL1R1, RECK, RHOBTB1, EGR1, DCHS1, PDZD2, CCDC39, TIE1, BASP1, RALGAPA2, CHST15, ARSG, RARB, ITGA1, PLIN5, DOCK9, TMCC3, HSPG2, HECW2, EDNRB, ACTN1, KIF13A, MCU, ANPEP, TFPI, PAM, RAPGEF2, S100A13, EXOC3L2, SLC7A8, LPAR6, ART4, C7, NXPE3, GRB10, PLTP, GBP4, ADAM12, NCKAP1, REEP1, CLEC4G, ID3, KANK3, FZD4, LGMN, GIMAP8, NHERF2, STOX2, TOX2, ANGPT2, CCDC50, RELN, MMRN1, BTG3, RHOB, FGFR1, KIAA1217, NBEA, DLC1, IFI27, PTPRM, PDLIM1, PCDH7, NPY1R, NTN4, MYO15B, MAST4, CD4, CEP112, SLC40A1, SLC9A9, FCN3, GNA14, RPH3AL, DUSP5, ENG, ZEB1, BACE2, NOVA2, PXDN, SMAD6, HSPA5, CDH13, HYAL2, NOTCH4, ALDH1A1, TIMP3, GRN, ABCA9, RDX, ZNF521, PHACTR1, DPP4, PTPRT, ZDHHC14, SLC43A2, STARD9, RAB11FIP3, FILIP1, CTSL, MIPOL1, AKAP19, NHSL2, MEF2C

Column: mmc1.xlsx-Human_Fibroblast_DEGs-Unnamed_0
Genes (531): PHLDB2, CCN1, LMO7, TMCC1, EPB41L2, MAN1C1, EDA, ASPH, ARHGAP29, BICC1, QTMAN, ACTN1, FSTL1, BGN, PATJ, SCAPER, FN1, DOK6, PLEKHG1, MTMR3, SLC1A2, HHIP, LIFR, DAAM1, DENND2B, RBMS2, GLIS3, AEBP1, GGT5, IL1R1, FOXO3, LPAR1, PBX1, CLU, TSHZ2, CACHD1, SMYD3, ARHGAP10, TANC1, FBLN5, PALLD, UHRF2, MYO15B, AMMECR1, RXRA, MYO9A, NFKB1, CCDC146, PKP4, MCC, TGFBR3, PLIN5, CDR2, MLH3, FBXO32, TRPS1, SEMA5A, DYNC2I1, ARL15, ATOSA, INPP4B, PHF21A, EPAS1, TFDP2, RCAN2, PAWR, P4HA1, COBLL1, EVI5, TNS2, RGL1, IGF1R, ALDOB, KLHL29, CES1, ZDHHC14, CLASP1, C1orf21, SLMAP, PELI2, SERPING1, MYL9, BMPER, RIPOR3, PARD6G, EFNA5, ADGRB3, ZFPM2, MCU, PPP1R12B, BMPR2, STOX2, LTBP4, DDR2, PTPRD, FAM193B, A2M, EDNRB, ETS2, SYTL2, COL6A1, PKIG, FGA, PLS3, RASAL2, FGFR1, NXN, PLA2G5, PDE4D, CCDC88A, CFAP251, ZBTB20, PIKFYVE, DLC1, RHOBTB3, IGFBP4, PAG1, PCED1B, GNA14, APOC1, ERRFI1, ZFYVE16, BNIP3L, IL6ST, COL1A2, ZNF521, TIAM2, MBOAT2, KAZN, APC, ARHGAP6, ANTXR2, RDX, SSBP2, TFPI, RYR2, FHL2, COL18A1, SMAD6, FAT4, FERMT2, RAMP1, AHI1, ADAMTS13, TET1, LHFPL6, ALDH1A1, TCF4, ACSL3, CLIC4, TIMP2, TRANK1, NTF3, MARCKS, USP53, MEIS1, ZEB1, CAV1, ALB, COL4A2, PHLDA1, PTH1R, APP, PLEKHA2, BACE2, ATRNL1, WDFY3, TMEM204, APBB2, DHFR, CHD7, PTPN12, CABLES1, ANKS1A, CSGALNACT1, USP13, SLCO3A1, CADM2, FILIP1, PLXDC2, FCHO2, CCDC102B, TACC1, AUTS2, STEAP4, SMTN, ATP10A, KAT2B, SYNJ2, SIMC1, CASK, LIMA1, GRK5, CYP4F3, ITGA1, NFIB, HSDL2, IFITM10, PCDH9, PHC2, IGFBP3, CDK19, LRP1, PDLIM3, RASGEF1B, GSN, NNMT, CTDSPL, CPEB4, DAAM2, NR2F2, FRY, C16orf95, MAP4K4, BMPR1A, PPFIBP1, SLC24A3, ZEB2, ADCY3, CCBE1, NHS, MAPRE2, PKD2, MEIS2, FGB, ABR, FHOD3, PHACTR2, MYO10, TRPC1, PCDH7, CTNNAL1, FGG, SELENOP, ABCA9, LAMA2, KIF21A, PTPN13, HECW2, ZBTB46, MAPK8IP3, WLS, PDE3B, C7, BCL6, EPB41L4A, KDM4B, FRMD4A, LIMS1, SLC9A9, FMNL2, MSRB3, XYLT1, GAB2, IL1RAPL1, FIGN, COLEC10, ZSWIM6, NAV3, FGD4, DGKE, ELL2, CMSS1, CCDC68, FILIP1L, PRICKLE1, AGAP1, AKT3, IL4R, CHST15, NAIP, EPN2, STXBP5, RBP4, ARHGEF12, TBL1X, PITPNM2, CRADD, PPFIA1, TNXB, SBF2, NFIA, RBMS3, RNF152, STK39, NBEA, FBN1, MASP1, LRCH3, SPATS2L, MIPOL1, CHSY3, ABCA1, LIN7A, RBPMS, CP, FAM110B, NEXN, OSBPL6, PLCB1, PLD1, CCDC3, NEO1, VIPR1, CALCRL, RORA, HOXB3, TPST1, TNS1, CTBP2, NECTIN3, NID1, WWTR1, SPECC1, KALRN, COL6A6, STARD9, ARHGAP44, CNN3, JADE1, RARB, RND3, ARID5B, SASH1, SEMA4B, LDLRAD3, DOCK5, PLA2R1, ASPN, KANK1, LDB2, MTSS1, NCALD, PDK4, LAMB1, CNKSR3, COL1A1, ECM1, SELENBP1, PRKD1, KIAA1217, RIN2, MAML2, MIB1, IGFBP7, SPTBN1, SYNPO2, AP2A2, L3MBTL4, HIP1, SPARC, BNC2, TTR, PTGIS, MAP1B, KIF13A, NCKAP1, FBXL7, COL6A3, PCSK5, RBP1, PTPRG, RASA1, TBX2, CFH, PCMTD2, AASS, TPM1, PRICKLE2, STAB1, TBC1D19, GATA4, PHLDB1, METTL15, MAP2, ITSN1, RNGTT, SH3RF3, QSOX1, MTARC2, BCL2, SOBP, LRRC4C, SYT1, PLCL1, CXCL12, TPRG1, ASAP1, ADAMTS9, UBASH3B, RARRES2, CALD1, GPAM, FUT8, PEAK1, COLEC11, RALGPS2, KLF7, SRGAP2, ABL2, GATA6, RILPL1, ST3GAL4, RAPGEF2, SEPTIN11, NFASC, ARHGAP24, UGCG, FGFR2, ANK3, IGFBP5, COL5A1, ATXN1, TSC22D1, RALGAPA2, TRERF1, SEMA6D, TIMP3, CCN2, CNTN4, UPB1, DGKH, GABPB2, CRISPLD2, MYO6, UST, ITGA9, NEURL1B, RNF38, LONRF1, HERC2, NCAM1, PLPP3, PMP22, CYTH3, PTPRM, CPLANE1, KIF26B, TMEM245, LRRC37A3, GFOD1, COL4A1, ADAMTS2, PAM, DCN, TCF7L2, AFG2A, NEK1, MLLT3, RAPGEF5, ZNF462, NSUN6, APOE, PXDN, ZNF680, RHOBTB1, PLPP1, INSR, ZNF438, PTPN14, SGCD, DACH1, RELN, GUCY1A2, SRPX, EXT1, IRAK3, NRP1, FNDC3B, CHSY1, ACTA2, RSPO3, CBLB, GPM6A, NCK2, MT1G, PTPRJ, MEF2C, CAMK4, TSHZ3, PHACTR3, DLG2, AFF3, PDLIM1, GPX3, OSBPL10, ADGRL2, RFX3, COL4A4, FNIP2, ROBO1, FHL1, NID2, KIAA0232, OSMR, LIMS2, ACO1, DYNC2H1, WWP1, CRIM1, KLF12, OBSCN, SLC8A1, DISC1, PCNX1, RECK, TCF7L1, EVA1C, UACA, HGF, SSH1, CEP112, PTPRS, DST, COL3A1, KATNAL1, RUNX1T1, MYH10, SFMBT2, COL6A2, C1QTNF1, GALNT7, BTBD7, PDE7B, NR2F1, MAST4, PLXND1, SYNE1, VCL, NPAS3, ANKRD36

Column: mmc1.xlsx-Human_Hepatocyte_DEGs-Unnamed_0
Genes (633): ZCCHC24, DLG5, FN1, KLHL2, SULT1B1, ADARB1, AMMECR1, COL18A1, PCNX1, CPM, MT1G, CASK, PBX1, NAIP, ABCA9, PKNOX1, PDE3B, KMO, PEAK1, RALGAPA2, SLC16A12, CLASP1, PLPP1, PDZK1, ABLIM1, SESN2, B4GALT5, CLSTN3, ZNF429, YES1, GTF2IRD2B, MEIS2, GNAO1, NCKAP1, SLC25A42, ARG1, PTPRG, RHOBTB3, TLE1, ATP9A, MME, HIP1, MEGF9, ZEB1, PLEKHG1, PRKCZ, C2, EPHB1, EPN2, DHCR24, MAPK8IP3, EXPH5, RBP4, CYFIP2, DHFR, CDK19, SC5D, NAMPT, P4HA1, MAP3K7CL, NEK10, BMERB1, MTARC1, NID1, TBC1D4, DPP4, ARHGEF12, ACSL1, RFX3, PPP1R3B, ABHD17B, TBC1D19, C1orf21, CLPTM1L, CMSS1, MCU, AGK, A2M, CHDH, FMO5, FAM193B, CD226, BCL6, VNN1, USP54, ZFYVE16, ANKS1A, EFNA1, FCHO2, TENT5A, NECTIN3, NNMT, NTF3, INTS6, DOCK9, ABCB1, NUP214, DPF3, RFX2, NR5A2, NUGGC, MGLL, IL13RA1, ALDH1A1, ERN1, SASH1, PFKFB3, ZNF507, ARHGEF40, CLU, PRICKLE2, APBB2, APOA2, SPAG1, FNDC3B, DOK6, CLTCL1, DGAT2, SLCO2B1, PDE4D, MLPH, NUP58, PABPC1L, ART4, GRHL1, CNN3, ZFAND5, NHERF2, AASS, ARK2C, ALB, FAM222B, SERPINA1, ORM1, PAWR, TAFA2, LRCH3, PZP, MYOM1, SELENOP, ANKRD28, ACTN1, SOX13, PILRA, CCDC50, PPFIA1, USP10, NECAB2, CDHR3, RXRA, CRADD, GNG7, FAM110B, DLG2, GPAM, ARHGAP29, CFAP70, TTR, CES1, TFR2, ZNF718, MAOB, PPCDC, ARHGAP26, GPLD1, PLPP3, MASP1, ABL2, ANPEP, PGLYRP2, PDE7B, KDM7A, EXTL3, ARHGAP10, MYO19, AMN, KAT2B, ATP8B4, ENPP3, GRK5, ATP1B1, HIPK2, AMBP, GABPB2, TENM1, MERTK, TMEM245, SCAPER, GREM2, ACO1, INSR, ANKS1B, AFG2A, KIF21A, PSD4, RHOU, TMEM150C, RETREG1, MCC, TTPAL, MAST3, ZBTB20, CEP44, ZYG11B, RFX1, TMEM37, SHANK3, ITSN1, TFPI, BMPR1A, SLC25A37, AKR1C1, RGL1, RYBP, CPLANE1, CHD7, PKIB, PKIG, ASAP1, MCF2L, ZNF141, MACROD2, WWTR1, RDX, MTSS1, ST3GAL4, RBPMS, CMTM8, ZRANB1, SLC39A8, ELL2, MAP4K4, SEMA5A, FOXO3, MAST4, LDLR, IGF1, ZNF385D, TRPM3, CNKSR3, VEGFA, USP13, PDLIM1, CALD1, TNS2, SEMA4B, FNIP2, SPATS2L, NTN4, FZD4, MTARC2, L3MBTL4, SH3BGRL2, BLNK, BTBD7, MARF1, FRMD4A, RPH3AL, ADGRL2, TMT1A, CHSY3, ERBB3, ANGPTL4, USF3, USP53, NOS1AP, TMEM176B, CCDC88A, AP2A2, CXADR, INO80D, PKP4, ABHD2, GFOD1, ERBB2, SLC40A1, TNS1, CYP3A5, CACHD1, PAK1, RAPGEF2, TANC1, SELENBP1, HAMP, SPTBN1, CYP2C8, KLF12, NEK1, CYP4F3, ASPH, MYO6, EPS8L2, CEP112, GLCCI1, TBC1D8B, PCNT, SERPINF1, SORL1, CPEB4, FRMD4B, SESN1, RAB30, PLIN5, EXOC6, ADGRG6, ITGB3BP, GKAP1, PHLDB2, DENND2B, TCF7L2, GNA14, ACOX1, ARRDC3, PLS3, ANKH, MYH10, LMO7, RNF152, SERPINE1, ATP6V0A1, CAPN12, ABCA1, QTMAN, ZBTB10, ARMH1, PLD1, SCAI, PPARG, CADM1, KIF13A, NRP1, PLCB1, GSAP, APOE, DST, ACSM3, MIPOL1, HAL, EMP2, RARRES2, CCDC146, ARL15, OCLN, FBP1, ALDOB, DGKH, FAM9B, KIAA1671, MPHOSPH9, EPG5, IGFBP1, DMXL2, OSBPL6, PTPRM, PITPNM2, LRRC69, TMCC1, TCF7L1, WDR19, KIAA1217, GPX3, RCAN1, GADD45G, ATOSA, EXT1, RNF38, MGST1, NRG1, FERMT2, CCDC125, RBM47, RALGPS2, LRRC8A, CTDSPL, CYP27A1, CARMIL1, PHC2, FABP1, ZNF345, DAB2IP, MEIS1, UHRF2, LRP1, GLT1D1, NINL, IFT88, SDS, KLF7, AHI1, ROBO1, ZNF595, HSDL2, TNRC6C, IGFBP2, PKD2, PLEKHG3, RBKS, ELL, C3, NFIB, PPP1R12B, COBLL1, TTC38, TMOD1, KIAA0232, METTL15, TGFBR3, HS3ST3B1, OTUD7B, SYDE2, CYP3A4, APOC3, RASA1, INHBA, RPS6KA5, EVI5, BMP2K, BMPR2, ZSWIM6, ERRFI1, RIN2, FGB, LIN7A, FAT4, ATP8B1, SDC1, CXCL2, RNF19A, ALPL, ZDHHC14, PIK3R1, EEIG1, PSAT1, DYNC2I1, MICAL2, SORBS2, KANK1, TNIK, TSGA10, KCNK5, RAB11FIP3, IL6ST, PIEZO2, ULK1, IL1RAP, PATJ, RILPL1, ALPK1, PLA2G6, CP, SLC16A10, PDK4, ANTXR2, TPRG1, CABLES1, HYCC2, CLIC4, AFF3, LRRC37A3, SRGAP2, ITGA1, RAPGEF5, REPS2, KDM4B, CYP2E1, TANC2, NFIA, UPB1, FHIP2A, MYO9A, PHF21A, PKHD1, CDADC1, FGA, RIGI, PDZD8, F5, ZFYVE28, PTPRD, GLIS3, KIFC3, SIMC1, ARHGAP24, STRBP, ST6GAL1, UACA, NUPR1, RASAL2, DLC1, RUNX1, HPGD, PCMTD2, KALRN, WWP1, TTC39B, RPAP2, TIPARP, FRY, IL1R1, DHRS1, TECPR2, DYSF, APOA1, PDGFC, INSIG1, DAAM1, DOCK5, TPST1, CDA, KATNAL1, DNASE1, KLHL29, GK, ZNF680, ECE1, FIGN, NR1H3, IL4R, TIAM2, IFNGR2, PPP1R13B, TSHZ2, RASGEF1B, SLC1A2, APOC1, MTMR3, MIB1, GAB2, DBT, ANXA4, DHRS3, MLH3, ATXN1, PLCG2, SOBP, PIKFYVE, LIMCH1, SMYD3, SEPTIN11, IGFBP4, ZNF438, SLC25A53, ME1, NMT2, AKR1C3, STXBP5, TFDP2, EDEM3, CFH, BOK, PPFIBP1, HERC2, SYNE1, EPAS1, CEP295, COL19A1, RNF144B, AHCTF1, CDR2, UAP1, DUSP10, STOX2, PYGL, CDC14B, ABCA5, NDFIP2, ADAMTS17, STAB1, CMBL, TMTC1, PGGHG, ATAD2, APP, GRB10, AGAP1, BCO2, MYO15B, WNK3, TACC1, MAN1C1, RND3, CMYA5, BACH2, FGD4, CUX2, YPEL2, SLC4A4, SLC12A6, ELOVL6, RORA, RRAS2, ZBTB43, SLMAP, IRS2, SSH1, NXN, TPM1, SLC2A4RG, NSUN6, NFATC2, RNGTT, NCALD, LIMS2, CYP3A43, LIPC, TP53INP1, NEO1, TRANK1, SBF2, SLC27A2, MIA2, AQP9, LRRK2, TRPS1, WDFY3, ACSL3, SIPA1L2, HECW2, TBL1X, ZMAT1, PTPRJ, CAPN3, GFOD2, AUTS2, AK9, CARF, KCNMA1, SERPING1, ARHGEF28, SYNJ2, ADHFE1, PCDH9, FGG
